Source: Rummagene, which extracts columns of genes from supplementary tables. Genes are given as human symbols even where the study used another organism, and not in the table's order.

Genes (10): ARID5B, CAPG, EIF4E, ENOPH1, IMMT, NPM1, PSPH, TPM1, UCHL3, YWHAZ
Column: ijms-22-06174.nxml--Submitted
Caption: revealed 33 pathways with statistical significance in which up-regulated proteins seem to be involved (**Table 3**)  Pathway enrichment analysis of up-regulated proteins in BRAFV600E mutant HT-29 colon cancer cells using the Reactome Pathway DatabaseYWHAQ;YWHAZTPM1NPM1ENOPH1PSPHNPM1; YWHAQ; CAPG; YWHAZNPM1; YWHAQ; YWHAZCAPGYWHAZEIF4EARID5BUCHL3IMMT

Paper: PMC8228139
